Paper: PMC12284215
Source: Rummagene, which extracts columns of genes from supplementary tables. Genes are given as human symbols even where the study used another organism, and not in the table's order.

Column: 41598_2025_11221_MOESM2_ESM.xlsx-Table_S2-Unnamed_1
Genes (1807): AAAS, AATF, ABCB1, ABL1, ABRAXAS1, ABRAXAS2, ACTB, ACTR10, ACTR1A, ACTR1B, ACTR2, ACTR3, ACTR8, ACVR1, ACVR1B, ADAM17, ADAMTS1, ADARB1, ADCYAP1, AFAP1L2, AGO4, AHCTF1, AHR, AICDA, AIF1, AJUBA, AKAP8, AKAP8L, AKAP9, AKT1, AKT2, ALKBH4, ALMS1, ALOX15B, ANAPC1, ANAPC10, ANAPC11, ANAPC13, ANAPC15, ANAPC16, ANAPC2, ANAPC4, ANAPC5, ANAPC7, ANGEL2, ANK3, ANKK1, ANKLE2, ANKRD17, ANKRD31, ANKRD53, ANLN, ANXA1, ANXA11, APAF1, APBB1, APBB2, APC, APEX1, APEX2, APP, APPL1, APPL2, ARAP1, ARF1, ARF6, ARHGEF10, ARHGEF2, ARID3A, ARL2, ARL3, ARL8A, ARL8B, ARPP19, ASAH2, ASCL1, ASNS, ASPM, ASZ1, ATAD5, ATF2, ATF5, ATM, ATP2B4, ATR, ATRIP, ATRX, AUNIP, AURKA, AURKAIP1, AURKB, AURKC, AVPI1, AXIN2, AZI2, BABAM1, BABAM2, BACH1, BAG6, BAK1, BANF1, BANP, BAP1, BARD1, BAX, BBS4, BCAT1, BCCIP, BCL2, BCL2L1, BCL2L11, BCL6, BCR, BECN1, BEX2, BID, BIN1, BIN3, BIRC2, BIRC5, BIRC6, BLCAP, BLM, BMAL1, BMI1, BMP2, BMP4, BMP7, BOD1, BOD1L2, BOLL, BOP1, BORA, BRCA1, BRCA2, BRCC3, BRD4, BRD7, BRDT, BRINP1, BRINP2, BRINP3, BRIP1, BRSK1, BRSK2, BTBD18, BTC, BTG1, BTG2, BTG3, BTG4, BTN2A2, BTRC, BUB1, BUB1B, BUB3, C10orf90, C14orf39, C2CD3, C6orf89, CAB39, CAB39L, CABLES1, CABLES2, CACUL1, CALM1, CALM2, CALM3, CALR, CAMK1, CAMK2A, CAMK2N1, CAPN3, CARM1, CASP2, CASP3, CASP8AP2, CATSPERZ, CAV2, CBX3, CBX5, CCAR1, CCAR2, CCDC124, CCDC69, CCDC8, CCL2, CCN2, CCNA1, CCNA2, CCNB1, CCNB1IP1, CCNB2, CCNB3, CCNC, CCND1, CCND2, CCND3, CCNDBP1, CCNE1, CCNE2, CCNF, CCNG1, CCNG2, CCNH, CCNI, CCNI2, CCNJ, CCNJL, CCNK, CCNL1, CCNL2, CCNO, CCNP, CCNQ, CCNT1, CCNT2, CCNY, CCNYL1, CCP110, CCPG1, CCSAP, CD28, CD2AP, CDC123, CDC14A, CDC14B, CDC14C, CDC16, CDC20, CDC23, CDC25A, CDC25B, CDC25C, CDC26, CDC27, CDC34, CDC37, CDC42, CDC45, CDC5L, CDC6, CDC7, CDC73, CDCA2, CDCA3, CDCA5, CDCA8, CDH13, CDK1, CDK10, CDK11A, CDK11B, CDK12, CDK13, CDK14, CDK15, CDK16, CDK17, CDK18, CDK19, CDK2, CDK20, CDK2AP1, CDK2AP2, CDK3, CDK4, CDK5, CDK5R1, CDK5R2, CDK5RAP1, CDK5RAP2, CDK5RAP3, CDK6, CDK7, CDK8, CDK9, CDKL1, CDKL2, CDKL3, CDKL4, CDKL5, CDKN1A, CDKN1B, CDKN1C, CDKN2A, CDKN2B, CDKN2C, CDKN2D, CDKN3, CDT1, CEBPA, CECR2, CENPA, CENPC, CENPE, CENPF, CENPK, CENPQ, CENPS, CENPT, CENPV, CENPW, CENPX, CEP120, CEP126, CEP131, CEP135, CEP152, CEP164, CEP192, CEP250, CEP290, CEP295, CEP295NL, CEP41, CEP43, CEP55, CEP57, CEP63, CEP68, CEP70, CEP72, CEP76, CEP78, CEP85, CEP97, CETN1, CETN2, CETN3, CFL1, CGREF1, CGRRF1, CHAF1A, CHAF1B, CHAMP1, CHD3, CHEK1, CHEK2, CHFR, CHMP1A, CHMP1B, CHMP2A, CHMP2B, CHMP3, CHMP4A, CHMP4B, CHMP4C, CHMP5, CHMP6, CHMP7, CHORDC1, CHTF18, CHTF8, CIB1, CINP, CIT, CITED2, CKAP2, CKAP5, CKS1B, CKS2, CLASP1, CLASP2, CLIC1, CLIP1, CLOCK, CLSPN, CLTA, CLTC, CLTCL1, CNEP1R1, CNOT1, CNOT10, CNOT11, CNOT12, CNOT2, CNOT3, CNOT4, CNOT6, CNOT6L, CNOT7, CNOT8, CNOT9, CNPPD1, CNTD1, CNTLN, CNTRL, CNTROB, COPS5, CPAP, CRADD, CREBBP, CREBL2, CRLF3, CROCC, CRY1, CSNK1A1, CSNK1D, CSNK1E, CSNK2A1, CSNK2A2, CSPP1, CTBP1, CTC1, CTCF, CTCFL, CTDNEP1, CTDP1, CTDSP1, CTDSP2, CTDSPL, CTNNB1, CUL1, CUL2, CUL3, CUL4A, CUL4B, CUL5, CUL7, CUL9, CUZD1, CXCL8, CXCR5, CYLD, CYP1A1, CYP26B1, CYP27B1, DAB2IP, DACH1, DACT1, DAPK3, DAZL, DBF4, DBF4B, DCDC1, DCLRE1A, DCLRE1B, DCTN1, DCTN2, DCTN3, DCUN1D3, DDB1, DDIAS, DDIT3, DDRGK1, DDX11, DDX39B, DDX3X, DDX4, DEUP1, DHCR24, DHFR, DIRAS3, DIS3L2, DLG1, DLGAP5, DMC1, DMRT1, DMRTC2, DMTF1, DNA2, DNM2, DNMT3A, DNMT3L, DONSON, DOT1L, DPEP3, DRD2, DRD3, DRG1, DSCC1, DSN1, DTL, DUSP1, DUSP3, DUX4, DYNC1H1, DYNC1I2, DYNC1LI1, DYNLL1, DYNLT1, DYNLT3, DYRK3, E2F1, E2F2, E2F3, E2F4, E2F5, E2F6, E2F7, E2F8, E4F1, ECD, ECRG4, ECT2, EDN1, EDN3, EED, EFHC1, EGF, EGFR, EHMT1, EHMT2, EID1, EIF2AK4, EIF4E, EIF4EBP1, EIF4G1, EIF4G2, EMD, EME1, EME2, EML1, EML4, ENSA, ENTR1, EP300, EPB41, EPB41L2, EPC1, EPGN, EPS8, ERCC1, ERCC2, ERCC3, ERCC4, ERCC6, ERCC6L, EREG, ERF, ERH, ERN1, ESCO1, ESCO2, ESPL1, ESRRB, ESX1, ETAA1, EVI2B, EVI5, EXD1, EXO1, EZH2, EZR, FAM107A, FAM32A, FAM9A, FAM9B, FAM9C, FANCA, FANCD2, FANCI, FANCM, FAP, FASTKD4, FBXL12, FBXL15, FBXL18, FBXL22, FBXL3, FBXL7, FBXL8, FBXO31, FBXO4, FBXO43, FBXO5, FBXO6, FBXO7, FBXW11, FBXW5, FBXW7, FEM1B, FEN1, FER, FES, FGF10, FGF8, FGFR1, FGFR2, FHL1, FIGN, FIGNL1, FKBP6, FLCN, FLNA, FLT3LG, FMN2, FOSL1, FOXA1, FOXC1, FOXE3, FOXG1, FOXM1, FOXN3, FOXO4, FSD1, FYRD1, FZD3, FZD9, FZR1, GADD45A, GADD45B, GADD45G, GADD45GIP1, GAK, GAS1, GAS2, GAS2L1, GAS6, GATA3, GATA6, GBF1, GDPD5, GEM, GEN1, GFI1, GFI1B, GIGYF2, GINS1, GIPC1, GIT1, GJA1, GJC2, GLI1, GML, GMNC, GMNN, GNAI1, GNAI2, GNAI3, GOLGA2, GOLGA8N, GOLGA8O, GOLGA8R, GPER1, GPNMB, GPR132, GPR15LG, GPR3, GPSM2, GRK5, GSK3B, GSPT1, GSPT2, GTF2H1, GTPBP4, GTSE1, H1-8, H2AX, HACE1, HASPIN, HAUS1, HAUS2, HAUS3, HAUS4, HAUS5, HAUS6, HAUS7, HAUS8, HBP1, HCFC1, HDAC1, HDAC2, HDAC3, HDAC8, HECA, HECW2, HELLS, HEPACAM, HEPACAM2, HERC5, HES1, HEXIM1, HEXIM2, HFM1, HGF, HHEX, HINFP, HIPK2, HIRA, HJURP, HLA-G, HMCN1, HMG20B, HMGA2, HMGN5, HMMR, HNRNPU, HORMAD1, HORMAD2, HPGD, HRAS, HSF1, HSP90AA1, HSP90AB1, HSPA1A, HSPA1B, HSPA2, HTRA2, HTT, HUS1, HUS1B, HYAL1, ID1, ID2, ID3, ID4, IFNG, IFNW1, IGF1, IGF2, IHO1, IK, IKZF1, IL10, IL12A, IL12B, IL1A, IL1B, ILK, INCA1, INCENP, ING1, ING2, ING4, INHA, INHBA, INO80, INS, INSM1, INSM2, INSR, INTS13, INTS3, INTS7, IPO5, IPO7, IQGAP1, IQGAP3, IRF1, IRF6, IST1, ITGB1, ITGB3BP, JADE1, JMY, JTB, JUN, JUNB, JUND, KANK2, KASH5, KAT14, KAT2A, KAT2B, KATNA1, KATNB1, KCNA5, KCNH5, KCTD11, KDM8, KHDRBS1, KIAA0753, KIAA1614, KIF11, KIF13A, KIF14, KIF15, KIF18A, KIF18B, KIF20A, KIF20B, KIF22, KIF23, KIF25, KIF2A, KIF2B, KIF2C, KIF3A, KIF3B, KIF4A, KIF4B, KIFC1, KIZ, KLF11, KLF4, KLHDC3, KLHDC8B, KLHL13, KLHL18, KLHL21, KLHL22, KLHL42, KLHL9, KLK10, KLLN, KMT2E, KMT5A, KNL1, KNSTRN, KNTC1, KPNB1, KRT18, L3MBTL1, L3MBTL2, LAMTOR1, LAMTOR2, LAMTOR3, LAMTOR4, LAMTOR5, LATS1, LATS2, LCMT1, LEP, LFNG, LGMN, LIF, LIG1, LIG3, LIG4, LILRB1, LIN37, LIN52, LIN54, LIN9, LLGL1, LLGL2, LMLN, LMNA, LPIN1, LRP5, LRP6, LRRCC1, LSM10, LSM11, LZTS1, LZTS2, M1AP, MACROH2A1, MAD1L1, MAD2L1, MAD2L1BP, MAD2L2, MADD, MAEA, MAEL, MAGI2, MAJIN, MAP10, MAP2K1, MAP2K6, MAP3K20, MAP3K8, MAP4, MAP9, MAPK1, MAPK12, MAPK13, MAPK14, MAPK15, MAPK3, MAPK4, MAPK6, MAPK7, MAPRE1, MAPRE2, MAPRE3, MARF1, MARK4, MARVELD1, MASTL, MAU2, MAX, MCIDAS, MCM10, MCM2, MCM3, MCM4, MCM5, MCM6, MCM7, MCM8, MCMBP, MCMDC2, MCPH1, MCTS1, MDC1, MDM2, MDM4, MECOM, MECP2, MED1, MED25, MEI1, MEI4, MEIKIN, MEIOB, MEIOC, MEIS2, MELK, MEN1, MEPCE, METTL3, MGA, MICAL3, MIF, MIIP, MIS12, MIS18A, MIS18BP1, MISP, MITD1, MKI67, MLF1, MLH1, MLH3, MLST8, MLXIPL, MNAT1, MND1, MNS1, MNT, MOK, MOS, MOV10L1, MPLKIP, MRE11, MRGPRX2, MRNIP, MRPL41, MS4A3, MSH2, MSH3, MSH4, MSH5, MSH6, MSTO1, MSX1, MSX2, MTA3, MTBP, MTOR, MUC1, MUS81, MX2, MYB, MYBBP1A, MYBL1, MYBL2, MYC, MYH10, MYH9, MYO16, MYO19, MYOCD, MYOG, MZT1, NAA10, NAA50, NABP1, NABP2, NACC2, NAE1, NANOGP8, NANOS2, NANOS3, NASP, NBN, NCAPD2, NCAPD3, NCAPG, NCAPG2, NCAPH, NCAPH2, NCOR1, NDC1, NDC80, NDE1, NDEL1, NEDD1, NEDD9, NEK1, NEK10, NEK11, NEK2, NEK3, NEK4, NEK6, NEK7, NEK9, NES, NEUROD1, NEUROG1, NF2, NFE2L1, NHERF1, NIN, NINL, NIPBL, NKX3-1, NLE1, NLRP2B, NME6, NOLC1, NOP53, NOTCH1, NOTCH2, NOX5, NPAT, NPM1, NPM2, NPPC, NPR2, NR2E1, NR2F2, NR3C1, NR4A1, NR4A3, NSFL1C, NSL1, NSMCE2, NSUN2, NTMT1, NUBP1, NUDC, NUDT15, NUDT16, NUDT6, NUF2, NUGGC, NUMA1, NUP214, NUP37, NUP43, NUP62, NUP88, NUPR1, NUPR2, NUSAP1, OBSL1, ODF2, OFD1, OIP5, OPN1LW, OPN1MW, OPN1MW2, OPTN, OR1A2, OR2A4, ORC1, ORC2, ORC3, ORC4, ORC5, ORC6, OSGIN2, OVOL1, P3H4, PAF1, PAFAH1B1, PAGR1, PAK4, PARD3, PARD3B, PARD6A, PARD6B, PARD6G, PARP3, PAX6, PAXIP1, PBK, PBRM1, PBX1, PCBP4, PCGF2, PCGF6, PCID2, PCLAF, PCM1, PCNA, PCNP, PCNT, PDCD2L, PDCD4, PDCD6IP, PDE3A, PDGFB, PDGFRB, PDS5A, PDS5B, PDXP, PEA15, PELO, PER2, PES1, PGGT1B, PHACTR4, PHB2, PHC1, PHC3, PHF13, PHF23, PHF8, PHGDH, PHIP, PHLDA1, PHOX2B, PIAS1, PIBF1, PIDD1, PIK3C3, PIK3R4, PIM1, PIM2, PIM3, PIMREG, PIN1, PINX1, PIWIL1, PIWIL2, PIWIL3, PIWIL4, PKD1, PKD2, PKHD1, PKIA, PKMYT1, PKN2, PKP4, PLAAT3, PLAGL1, PLCB1, PLD6, PLK1, PLK2, PLK3, PLK4, PLK5, PLRG1, PMF1, PML, PNPT1, POC1A, POC5, POGZ, POLA1, POLA2, POLD1, POLD2, POLD3, POLD4, POLDIP2, POLE, POLE2, POLE3, POLE4, POU4F1, PPAT, PPM1A, PPM1D, PPM1G, PPME1, PPP1CA, PPP1CB, PPP1CC, PPP1R10, PPP1R12A, PPP1R12B, PPP1R13B, PPP1R15A, PPP1R1C, PPP1R9B, PPP2CA, PPP2R1A, PPP2R2A, PPP2R2B, PPP2R2C, PPP2R2D, PPP2R3B, PPP2R5B, PPP3CA, PPP5C, PPP6C, PRC1, PRCC, PRDM11, PRDM5, PRDM7, PRDM9, PRIM1, PRIM2, PRKAA1, PRKAA2, PRKAB1, PRKAB2, PRKACA, PRKACB, PRKAG1, PRKAG2, PRKAG3, PRKAR1A, PRKAR2B, PRKCA, PRKCB, PRKCD, PRKCE, PRKDC, PRMT1, PRMT2, PRMT5, PRNP, PROX1, PRPF19, PRPF40A, PRR11, PRR5, PSMA1, PSMA2, PSMA3, PSMA4, PSMA5, PSMA6, PSMA7, PSMA8, PSMB1, PSMB10, PSMB11, PSMB2, PSMB3, PSMB4, PSMB5, PSMB6, PSMB7, PSMB8, PSMB9, PSMC1, PSMC2, PSMC3, PSMC3IP, PSMC4, PSMC5, PSMC6, PSMD1, PSMD10, PSMD11, PSMD12, PSMD13, PSMD14, PSMD2, PSMD3, PSMD4, PSMD5, PSMD6, PSMD7, PSMD8, PSMD9, PSME1, PSME2, PSME3, PSME4, PSMF1, PSMG2, PSRC1, PTCH1, PTEN, PTGS2, PTK6, PTP4A1, PTPA, PTPN11, PTPN3, PTPN6, PTPRC, PTPRK, PTTG1, PTTG2, PUM1, PYHIN1, RAB11A, RAB11FIP3, RAB11FIP4, RAB35, RAB6C, RABGAP1, RACGAP1, RACK1, RAD1, RAD17, RAD21, RAD21L1, RAD23A, RAD50, RAD51, RAD51B, RAD51C, RAD51D, RAD54B, RAD54L, RAD9A, RAD9B, RAE1, RALA, RALB, RAN, RANBP1, RARA, RASA1, RASSF1, RASSF2, RASSF4, RB1, RB1CC1, RBBP4, RBBP7, RBBP8, RBL1, RBL2, RBM14, RBM38, RBM7, RBX1, RCBTB1, RCC1, RCC2, RDX, REC114, REC8, RECQL5, REEP3, REEP4, RFC1, RFC2, RFC3, RFC4, RFC5, RFPL1, RFWD3, RGCC, RGS14, RGS2, RHEB, RHNO1, RHOA, RHOB, RHOC, RHOU, RIDA, RIF1, RING1, RINT1, RIOK2, RIPK1, RMI1, RMI2, RNASEH2B, RNF112, RNF167, RNF2, RNF212, RNF212B, RNF4, RNF8, ROCK1, ROCK2, ROPN1B, RPA1, RPA2, RPA3, RPA4, RPL23, RPL24, RPL26, RPRD1B, RPRM, RPS15A, RPS27L, RPS3, RPS6, RPS6KA1, RPS6KA2, RPS6KA3, RPS6KB1, RPTOR, RRAGA, RRAGB, RRAGC, RRAGD, RRM1, RRM2, RRP8, RRS1, RSPH1, RTEL1, RTF2, RTKN, RTTN, RUNX3, RUVBL1, RXFP3, RYBP, SAC3D1, SACK1D, SAPCD2, SASS6, SAXO6, SBDS, SCRIB, SDCBP, SDCCAG8, SDE2, SEH1L, SENP2, SENP5, SENP6, SEPTIN1, SEPTIN10, SEPTIN11, SEPTIN12, SEPTIN14, SEPTIN2, SEPTIN3, SEPTIN4, SEPTIN5, SEPTIN6, SEPTIN7, SEPTIN8, SEPTIN9, SERTAD1, SETD2, SETDB2, SETMAR, SFI1, SFN, SFPQ, SFRP1, SGO1, SGO2, SGSM3, SH2B1, SH3GLB1, SHCBP1L, SHOC1, SIAH1, SIAH2, SIK1, SIN3A, SIPA1, SIRT1, SIRT2, SIRT7, SIX3, SKA1, SKA2, SKA3, SKIL, SKP1, SKP2, SLC16A1, SLC25A33, SLC26A8, SLC2A8, SLC38A9, SLC39A5, SLC6A4, SLF1, SLF2, SLFN11, SLX4, SMAD2, SMAD3, SMAD4, SMARCAD1, SMARCB1, SMARCD3, SMC1A, SMC1B, SMC2, SMC3, SMC4, SMC5, SMIM22, SMOC2, SMPD3, SND1, SNX18, SNX33, SNX9, SON, SOX11, SOX15, SOX2, SOX4, SOX9, SPAG5, SPAG8, SPAST, SPATA22, SPC24, SPC25, SPDL1, SPDYA, SPDYC, SPECC1L, SPHK1, SPICE1, SPIN1, SPIN2A, SPIN2B, SPIRE1, SPIRE2, SPO11, SPOUT1, SPRY1, SPRY2, SPTBN1, SRC, SRPK2, SRSF5, SSNA1, SSTR5, SSX2IP, STAG1, STAG2, STAG3, STAMBP, STARD9, STAT3, STAT5B, STEAP3, STIL, STK10, STK11, STK33, STMN1, STOX1, STRA8, STRADA, STRADB, STXBP4, SUGT1, SUN1, SUN2, SUSD2, SUV39H1, SUV39H2, SUZ12, SVIL, SYCE1, SYCE1L, SYCE2, SYCE3, SYCP1, SYCP2, SYCP3, SYF2, TACC1, TACC2, TACC3, TADA3, TAF1, TAF10, TAF1L, TAF2, TAF6, TAL1, TAOK1, TAOK2, TAOK3, TARDBP, TAS1R2, TAS2R13, TBCD, TBCE, TBX3, TCF7L2, TCIM, TDRD1, TDRD12, TDRD9, TDRKH, TENT4A, TENT4B, TERB1, TERB2, TERF1, TERF2, TERT, TET2, TEX11, TEX12, TEX14, TEX15, TEX19, TFAP4, TFDP1, TFDP2, TFDP3, TGFA, TGFB1, TGFB2, TGFB3, TGFBR1, TGM1, THAP1, THAP5, THBS1, THOC1, THOC5, TICRR, TIMELESS, TIMP2, TIPIN, TIPRL, TLK1, TLK2, TM4SF5, TMEM14B, TMEM250, TMEM67, TMEM8B, TMOD3, TMPRSS11A, TNF, TNFAIP3, TNKS, TOM1L1, TOM1L2, TOP2A, TOP2B, TOP3A, TOP6BL, TOPAZ1, TOPBP1, TP53, TP53BP1, TP53BP2, TP53I13, TP53INP1, TP73, TPD52L1, TPR, TPRA1, TPX2, TRAPPC12, TREX1, TRIAP1, TRIM21, TRIM32, TRIM35, TRIM36, TRIM37, TRIM71, TRIOBP, TRIP13, TRNP1, TSC1, TSC2, TSG101, TSPYL2, TTBK1, TTC19, TTC28, TTK, TTL, TTLL12, TTN, TTYH1, TUBA1A, TUBA1B, TUBA1C, TUBA3E, TUBA4A, TUBA4B, TUBA8, TUBAL3, TUBB, TUBB1, TUBB2A, TUBB2B, TUBB3, TUBB4A, TUBB4B, TUBB6, TUBB8, TUBB8B, TUBD1, TUBE1, TUBG1, TUBG2, TUBGCP2, TUBGCP3, TUBGCP4, TUBGCP5, TUBGCP6, TUSC2, TXLNG, TXNIP, TXNL4A, TXNL4B, TYMS, UBA3, UBB, UBD, UBE2B, UBE2C, UBE2D1, UBE2E1, UBE2E2, UBE2I, UBE2L3, UBE2S, UBR2, UBXN2B, UHMK1, UHRF1, UHRF2, UIMC1, UNC119, UPF1, URGCP, USH1C, USP16, USP17L2, USP19, USP2, USP22, USP26, USP28, USP29, USP3, USP33, USP37, USP39, USP44, USP47, USP51, USP8, USP9X, UTP14C, UVRAG, UXT, VASH1, VCP, VCPIP1, VPS4A, VPS4B, VRK1, WAC, WAPL, WASHC5, WASL, WBP2NL, WDHD1, WDR6, WDR62, WDR76, WEE1, WEE2, WHAMM, WIZ, WNT10B, WNT4, WNT5A, WNT9A, WRAP73, WTAP, XPC, XPO1, XRCC2, XRCC3, YAF2, YEATS4, YTHDC2, YTHDF2, YWHAB, YWHAE, YWHAG, YWHAH, YWHAQ, YWHAZ, YY1AP1, ZBTB17, ZBTB49, ZC3HC1, ZFHX3, ZFP36L1, ZFP36L2, ZFP42, ZFYVE19, ZFYVE26, ZMPSTE24, ZMYND11, ZNF16, ZNF207, ZNF268, ZNF318, ZNF385A, ZNF503, ZNF655, ZNF703, ZNF830, ZNRD2, ZPR1, ZW10, ZWILCH, ZWINT

Column: 41598_2025_11221_MOESM2_ESM.xlsx-Table_S3-Unnamed_1
Genes (468): ABCB1, ADAMTS1, AFAP1L2, ALOX15B, ANAPC11, ANKRD53, ANLN, ANXA1, APEX2, ARF1, ARHGEF10, ARL3, ARL8A, ASCL1, ASPM, ATP2B4, AUNIP, AURKA, AURKAIP1, AURKB, AVPI1, BAK1, BANF1, BARD1, BAX, BCL6, BIN1, BIRC5, BLM, BMI1, BMP2, BOP1, BRINP1, BRIP1, BUB1, BUB1B, BUB3, C10orf90, CAB39L, CABLES2, CALR, CAMK1, CAMK2N1, CAV2, CBX3, CCDC69, CCDC8, CCL2, CCNA2, CCNB1, CCNB2, CCND1, CCND2, CCNE1, CCNE2, CCNF, CCNL1, CCNO, CCNP, CDC14B, CDC20, CDC25A, CDC25C, CDC45, CDC6, CDC7, CDCA2, CDCA3, CDCA5, CDCA8, CDH13, CDK1, CDK2AP2, CDK5, CDK6, CDK7, CDKN1C, CDKN2A, CDKN2C, CDKN2D, CDKN3, CDT1, CEBPA, CENPA, CENPE, CENPF, CENPK, CENPX, CEP55, CEP68, CEP85, CETN2, CFL1, CHAF1A, CHAF1B, CHMP4B, CHTF18, CIB1, CIT, CITED2, CKAP2, CKS2, CLSPN, CLTC, CYP26B1, DAB2IP, DBF4, DCUN1D3, DDRGK1, DHCR24, DIRAS3, DLGAP5, DNA2, DONSON, DRD2, DSCC1, DSN1, DTL, DUSP1, DYNLT1, E2F1, E2F2, E2F8, E4F1, ECRG4, ECT2, EDN1, EDN3, EGF, EGFR, EIF4EBP1, EME1, EME2, ENSA, EPB41L2, EPS8, ERCC6L, ERH, ESCO2, ESPL1, EXO1, EZH2, EZR, FAM107A, FANCD2, FANCI, FAP, FBXO31, FBXO6, FBXW7, FEN1, FER, FES, FGF10, FGFR1, FHL1, FIGN, FLNA, FOXA1, FOXC1, FOXM1, FOXN3, FOXO4, GADD45G, GAS1, GAS6, GATA3, GDPD5, GEM, GINS1, GIPC1, GNAI1, GPER1, GPNMB, GRK5, GSPT2, GTSE1, H2AX, HAUS1, HELLS, HEPACAM, HIPK2, HJURP, HMG20B, HMMR, HYAL1, ID1, ID4, IGF1, IGF2, INHBA, INSM1, INTS7, IQGAP3, IRF6, ITGB1, JADE1, JTB, JUN, KANK2, KAT2B, KIF11, KIF13A, KIF14, KIF15, KIF18A, KIF18B, KIF20A, KIF22, KIF23, KIF2C, KIF4A, KIFC1, KLF11, KLF4, KLHL13, KLHL21, KLK10, KNL1, KNSTRN, KRT18, LAMTOR2, LATS2, LCMT1, LEP, LIF, LIG1, LLGL2, LPIN1, LRP5, LRP6, LRRCC1, MACROH2A1, MAD2L1, MAP2K6, MAP3K20, MAP3K8, MAPK13, MAPK15, MAPRE2, MCIDAS, MCM10, MCM2, MCM4, MCM6, MECOM, MED25, MEIS2, MELK, MICAL3, MIF, MIS18A, MISP, MKI67, MLST8, MLXIPL, MND1, MRPL41, MSX1, MUC1, MYB, MYBL1, MYBL2, MYC, MYH10, NABP2, NCAPG, NCAPG2, NCAPH, NDC80, NDE1, NEDD9, NEK2, NEK7, NES, NHERF1, NOTCH1, NPR2, NR3C1, NR4A1, NR4A3, NUF2, NUP62, NUPR2, NUSAP1, ODF2, OIP5, OPTN, ORC1, ORC6, OVOL1, P3H4, PAGR1, PAK4, PARD3, PARD3B, PARD6B, PBK, PBX1, PCGF2, PCLAF, PCNA, PER2, PHGDH, PHLDA1, PIMREG, PKD2, PKIA, PKMYT1, PLAAT3, PLAGL1, PLK1, PLK4, PMF1, POC1A, POLD4, POLE2, PPP1CA, PPP1R12B, PPP1R15A, PPP2R2C, PRC1, PRCC, PRKAA1, PRKAR2B, PRKCA, PRNP, PROX1, PRPF19, PRR11, PSMA5, PSMB3, PSMB4, PSMC4, PSMD4, PSME1, PSME2, PSRC1, PTCH1, PTGS2, PTK6, PTPA, PTPN11, PTPN6, PTTG1, RAB11FIP3, RAB11FIP4, RACGAP1, RAD21, RAD51, RAD54L, RAE1, RARA, RBBP7, RCC1, RCC2, RDX, REEP4, RFC2, RFC4, RGCC, RGS14, RGS2, RHNO1, RHOC, RHOU, RMI1, RMI2, ROCK2, ROPN1B, RPA3, RPS6KA1, RPS6KA2, RPS6KA3, RRAGD, RRM2, RRS1, RSPH1, RTKN, RUVBL1, SAC3D1, SACK1D, SAPCD2, SBDS, SCRIB, SEPTIN10, SEPTIN4, SEPTIN9, SFRP1, SGO1, SGO2, SH3GLB1, SIAH2, SKA1, SKA2, SKA3, SKIL, SLC6A4, SLFN11, SMC4, SMIM22, SNX33, SOX4, SPAG5, SPC24, SPC25, SPDYC, SPRY1, SPRY2, SPTBN1, SSNA1, SSX2IP, STARD9, STAT5B, STIL, STMN1, SUN2, SVIL, SYCE3, SYCP2, TACC1, TACC3, TAL1, TBCE, TCF7L2, TDRKH, TFDP2, TGFA, TGFB1, TGFB3, TIMELESS, TIMP2, TOM1L1, TOP2A, TP53INP1, TPX2, TRIP13, TRNP1, TSPYL2, TTC28, TTK, TTLL12, TTYH1, TUBA1C, TUBA3E, TUBB2A, TUBB2B, TUBB4B, TUBB6, TUBG1, TXNIP, TYMS, UBE2C, UBE2S, UHMK1, UHRF1, WDHD1, WDR62, WDR76, XRCC2, YEATS4, YWHAZ, ZFP36L1, ZFP36L2, ZNF385A, ZNF703, ZWILCH, ZWINT
